Paper: PMC6603225
Source: Rummagene, which extracts columns of genes from supplementary tables. Genes are given as human symbols even where the study used another organism, and not in the table's order.

Column: Table_1.DOC-4-Gene
Caption: different sample sizes. Details of the parameter settings under these scenarios are listed in **Supplementary Data Section 1**  Click here for additional data file
Genes (41): CTNNB1, GSK3B, FLNA, SMAD4, SMAD5, PLSCR1, KPNA2, CDK1, SETDB1, BRCA1, PPP2CA, PPP1CA, CSNK2A1, CASP3, KRTAP4-12, EWSR1, KAT5, TP53, E2F1, MAPK1, XRCC6, ATM, CDCA3, CDK9, TRAF1, MELK, DNAJA3, PTN, NDRG1, PTPN6, EP300, SGO1, AR, ABL1, HDAC1, CREBBP, SF3B1, ESR1, YWHAG, RPA2, CCDC85B
